Source: Rummagene, which extracts columns of genes from supplementary tables. Genes are given as human symbols even where the study used another organism, and not in the table's order.

Genes (2452): KLHL24 POU2AF2 ADAMTS1 TMTC4 PCSK1 ANGPT4 DUSP10 SLC18A1 RLF PLPP3 ZIC1 BTRC ROBO2 CAMTA1 PLEKHA6 FHIT NRG1 SERPINF1 ACTR3B KRTAP5-5 ADAMTS17 CCN6 NEDD4L DRD2 VWA2 CFAP299 PDZRN3 STAP2 TPCN1 TMEM217 UBASH3B TSHR ZNF618 XKR5 HS6ST1 LRFN2 ZNF793 WHRN TMX1 CPLX3 WDR33 TBX3 FAM110B TRIB2 PSMB5 EMB PRDM9 BRINP2 RUNX2 SP110 BARHL1 RBM19 RAPSN TMC5 EBF2 TMEM260 TRPA1 FOXP4 PHF2 RTN4 EIPR1 COL14A1 TBC1D16 LIPC KCNB2 CEP164 TSPOAP1 RGS5 PAM PKD2L2 SCG2 FRMD3 CALN1 MC4R FRMD4A OTOL1 FGD6 KCNK3 LAD1 HHIPL2 USP10 AK5 NALCN WWTR1 PABPC3 TMEM132C IFIH1 STAB2 PACS1 GFI1B SH3GLB1 LMAN1 PRUNE2 NDUFB4 CD37 TAS2R38 CFAP298 DSC2 LANCL2 CHGA MTMR12 ZBTB40 UNC5B HS6ST2 SIK3 SSTR5 KRT15 DUSP22 ODAD2 KIT NKX2-2 RYR2 CHRM5 MAGI2 OSBPL11 APCDD1 MUC5B CXXC5 GLUL DEPTOR SOSTDC1 PRAME MYOM2 TSPAN15 CBFA2T3 ZNF677 PLCXD3 EPHX1 TEAD2 TMEM132D FOXI3 PCDHB2 KCNQ5 VCX3A ERCC6L2 RAPGEF1 SCAMP1 RAB20 TNFRSF1A CLIC5 NRG2 TLCD5 GTF3C4 KRTAP10-12 H3C7 CNKSR3 AKIRIN1 AK9 MRPS33 SYBU COL4A1 MYMK SLC22A17 TOX2 RUMY4 LRBA CRYBA2 ZNF717 HDAC8 MEP1B ZNF648 CDH8 PCSK6 C5orf47 LLGL2 C5orf46 KCNK1 PKNOX2 RRAGC SYNDIG1 RNF186 DLX2 ZNF573 PTPRS NEUROD6 DGKB RPS27A USP6NL TEX11 ANKAR TNFRSF25 CNDP2 PTPRM GRHL2 GPR6 SLFN5 CTSC TMEM87B KDM4C TPGS1 NFIB SLC35F6 FAAP100 DCX SLC1A7 ARHGAP42 HIVEP2 HMCN1 SERPINB6 XKR8 TANC2 NKX2-4 NPTX2 KRT18 CYFIP1 NAA30 CDH20 OR5AK2 SLC26A7 ALCAM ASB4 CCDC34 NELL2 MAF GCNT1 HPCA MROH5 CTAGE1 EFCAB14 PALM2AKAP2 HIPK2 KIZ PODXL MRPL33 BOLA3 MARCHF10 AP1B1 LTB4R2 STOM TERF1 ACTC1 ZNF302 SRRM4 GRIK5 GRB7 GARNL3 CHST10 GLT1D1 ID4 CARS2 FAM184B PCDH9 SELENON BTBD17 FOXK1 ADGRB3 CCDC81 ZFP42 NMD3 BEND2 CYP26B1 FBXO33 ZNF215 SACK1D ZNF518B BNIP5 ECI2 PID1 GALNTL5 ACSS1 RBMS3 PRPH PHLPP1 DECR1 CSMD3 NRK PABPC5 SMOX LMX1A C1orf115 TMCO5A NECTIN1 ANKRD62 ALDH3B2 GNB3 NCS1 TRIM29 UNC5CL ZNF506 GP6 MAPK10 KCTD14 CBR4 EPHB1 PYDC2 VAV1 CLDN9 IL1RAP SOCS6 NECTIN3 ITGA9 ZIC4 ELAVL4 ERH FHL5 ITGB6 TOX3 ADCY2 RPGRIP1 BEGAIN PTHLH FBXL16 DICER1 IPO8 ZNF334 COG2 MAD2L1 C1orf94 HOXC13 GSDMD DOK6 BARX2 IL1RAPL2 CHAF1A CACNA1G RIMBP2 CCDC178 ACER2 PTPRD SLC16A2 AGPAT2 TRIL LNPK CD109 GRM7 IGF2BP2 SYN2 CLNK ATP13A5 ST18 CRHR2 RANBP6 NSUN7 HERC2 MYADM HOXB13 TMEM252 PRKCQ WDFY2 ZNF486 FCER1A ZNF331 SFSWAP STAP1 SOX6 CACNA2D3 TRPM3 KCNA5 FMN2 DCC EPDR1 ZNF85 ZNF462 ABLIM3 CMBL APOBEC1 PGF SIGLEC15 GLB1L3 KCTD16 ATP11A FKBP1A PERP R3HCC1L HESX1 ARHGEF38 TRAFD1 ARRDC3 RAB17 TSPEAR FOXN1 OSBPL7 FAM163A RPH3AL SLC2A10 NKAIN3 E2F7 BPNT2 C6orf141 SLC7A11 GRIA4 MELK GPX2 ENPEP FLI1 DACT2 RIT2 AVPR1A PHACTR3 EBLN2 RGS20 ARHGEF28 FUT8 ZBTB7C ST6GAL2 CAPSL AJAP1 CEP128 NKX6-1 ESM1 SLC2A3 ZSCAN12 RORA NUF2 PI15 LIFR CLDN3 SERPINB4 EPB41L4B DISC1 ANKRD7 CEACAM1 BMP7 USP35 ARHGEF35 KCNK9 BCL2L11 RAP2A ZNF214 SCAPER SOX1 JHY HECA ACTL10 FBXO27 CDH9 GGTLC1 SPMIP5 ASMT NCAM1 GPR156 KRTCAP3 YWHAQ ETFBKMT PRDM5 WSCD2 CPM KCNG4 SCGN C1orf174 ZNF430 DDX43 MAGEA12 ZNF521 CMYA5 PDE3A DBI ARHGEF7 TRABD2B ANKRD33 ZHX2 BCL6 NTF3 BAGE3 ZNF624 OR4N4 OVOL2 CACNA1E DCT ZNF880 AMER3 TAS2R41 DLGAP1 NFIA TTC39B DCP2 ASPH FAAH2 GRK2 XRN2 ANHX PITRM1 CRB1 ARK2N INAVA ATXN10 KLHDC7A SERPINH1 SGCD CES5A TRHR TMEM144 ZFHX3 PIEZO2 SPATA31D1 TMEM38B SOX11 FAR2 ESR1 DLGAP4 MAD1L1 ZNF135 SH3GL3 POU2AF3 CTNNA2 SPHKAP TMEM181 ABCA1 SLC25A47 PTPRO C19orf81 TBC1D30 SLC15A5 CXXC4 TRIM49 RWDD3 INHBA COL8A1 SEMA5A RASAL2 SGIP1 SMAD9 NR0B2 COLGALT2 PRKX SERGEF COL5A1 ZNF382 TSNARE1 DRC11 TRIP6 ALOX5AP TP53TG3B VWC2L MTSS1 SH3BGRL TOGARAM2 EDN3 KLF13 ANO1 ZNF517 GLDN MANEAL FLRT1 THSD4 ETV1 FGD2 ZNF177 PARD3B IGF2BP1 TFCP2L1 MTMR2 AZGP1 RPS6KA2 CTSH ACSM4 KCNJ6 SSTR1 RFX8 SOX5 APBA2 TBC1D1 ZNF737 GRAMD2B SULF2 PMEPA1 NCR2 ASCL1 GRIP1 LSR PLXNA2 LRFN4 BHLHE22 ATXN7L1 CAMTA2 CAMK2N1 SYT17 PCOLCE2 WIPF1 IL4R MSI1 CRK PKP3 SMUG1 DCAF4L2 TARS1 SLC17A6 CST7 LRRIQ3 FBXO17 SLC14A2 SLC7A14 AGAP1 OTX2 ENPP6 CHRNA4 ZMAT4 ZNF667 KIAA1328 PDIA5 GAS6 KRT8 CLDN1 CDK5R2 TP53TG3D AMN1 RNF152 ZNF253 RAD51B HYLS1 FAM107B IRX2 RYR3 MAP1LC3C RBM38 DENND2B PMAIP1 COA7 CD200 BTC VEGFC PLCL2 ZNF718 SPATA31A5 SCIN GSTO2 TRIM43B RNF215 RHOJ LYPD1 ANG SLC1A2 FRMD1 ACOT9 CD180 SCGB1D2 CNBD2 NCCRP1 RAB3IP ZNF626 SNRPB2 NAV3 ACKR1 PLD1 KLF6 EDARADD PREX2 CLVS1 SEC61G POU6F2 SCNN1A SESN3 NSMAF AKAP7 ASS1 NADK ZNF883 TBC1D3B CRISPLD1 YJU2B ZNF875 TMEM121 BBX SMYD4 OTP RGS12 ATXN1 MED30 TRIP10 SCHIP1 DYNC1I1 ZNF621 FCN1 BAIAP2L1 SLC6A17 MANSC4 SARDH ZNF385D NTRK2 SLC5A4 TBC1D3C P2RX4 SNX16 BCHE H1-3 MUC15 POLR3B ALKAL1 SPOCK1 UBIAD1 PSPH GRP ARHGAP27 CUBN GREB1 MMP16 IER3 TWIST1 TINAG KDM5D GPR158 ZNF695 NHLRC2 TRPS1 DMD ETV6 HDAC9 RHOBTB1 FBXO15 KDM4B H3C8 RPN1 ADAMTS18 TNFRSF19 TRIM27 ETV4 CYP1B1 SRXN1 NPVF WDR72 FAM111A EMSY SOS1 C14orf180 ZNF429 CLPTM1L IZUMO1R HOPX KIRREL2 ZNF320 KDM3B SLC25A51 ANXA3 PIK3R5 FMR1NB MPG DEXI KRT86 LRRC9 PRSS48 LMNB1 CARD18 SNRPN PIAS3 SPATS2L DACH1 TMSB4Y ARL9 EYA1 IL18R1 AANAT OTUD7A CDCA7 VOPP1 PARVA AKAP8L CHODL ARPP19 RCOR1 RUNX1 TSHZ3 PLBD1 SORL1 RAB39A AGK LIMCH1 UBE3A CAND1 ADCY5 HSPB2 BOC CPXM2 SCN3A L1TD1 DMPK SKAP1 PRKAR1B NTN1 EPM2A SMOC2 GRIK3 FBRSL1 RGPD1 STOX2 CHMP4C SH3PXD2A DMAC1 TAL2 FABP6 BUB3 SGMS1 GRIK2 ADPRHL1 RND3 KALRN SLIT2 POMZP3 PROKR2 VRK1 TECRL ZFP64 PRSS16 NHS UBXN2B ACOXL TRPM2 TPK1 CPXCR1 CHD5 ZNF577 SLCO1A2 MS4A8 DARS1 KCNN4 PTP4A1 SIAH3 PITX2 VSNL1 GPR26 VSTM2A GAL SLC39A10 LAMA3 SPRR2F KARS1 ZNF114 RASSF10 HRH3 ZNF827 DMRTA2 CCDC73 EGFL7 CPSF4L ADRA2A FOLH1 C8orf34 OXR1 RTTN TNNC2 ZSCAN1 SERPINB13 SLC17A9 JARID2 PROX1 BEST3 LMO3 TOX CPQ SPRY2 CACNB2 PHLDB2 DCTD SLC2A12 STAU2 HOXC4 ATP6V0A4 KCNMB2 RCBTB2 GJC3 PCSK5 IL9R SMARCD2 MAT2B FLRT3 TMEM150C PKP1 FAM111B MOV10L1 ZFAND3 FOXI1 NACC2 PEX5L CLDN23 VRK2 CHL1 GALNT15 XXYLT1 BSX TFAP2C CNTN6 CAPG ST6GALNAC3 TCF4 TRAF3IP2 HYCC1 SIRPA FAM171A1 SEMA6D CXCL11 KLK12 TFAP2B PTGR3 EIF3D ALX1 NBPF10 IRX4 SPATA17 VSTM4 GUCY1A2 KCTD15 DOK5 KAZN MFSD2A NRBF2 PNPLA2 FOXD2 FAM13A FBN2 NUP210 TBXT PKIA RIGI MTUS1 TMEM242 ADAM19 NABP1 TBC1D32 RFTN2 PXDC1 MSANTD1 PARM1 VAX2 SNU13 PLCB1 ZNF117 IFIT2 SIPA1L1 COL18A1 ZNF414 FBXW7 USP22 ZXDB PMFBP1 NEK2 MGAT4C ZNF597 CD83 SIGIRR CFAP61 SARM1 NR1H2 STOML3 CRB3 CDH22 NLRP3 CDC42EP1 NXN IQSEC3 MYEOV EBF1 ELAPOR2 EML4 ARG1 ZBTB10 CA5A ZFHX4 C19orf84 NLGN4X GRXCR1 CTCFL DAP ARID1B MAGI1 TNN MAP3K7CL THY1 EPB41L2 CARM1 ALPK1 IGFBPL1 FAM178B JMY ARNT2 PLXNA1 KLHL29 MDGA2 GPRC5B PLS3 GSTT1 CDC42EP4 GAD2 CASP6 FOXN2 CCDC85A ADGRF1 RUNX1T1 DHX8 NHLRC3 SASH1 SPMIP10 RASIP1 LIF RGS1 HEYL PPM1A MTCL3 PDE7B TMX2 ZIC5 OLIG1 ASAP1 ZNF568 DPF3 BCAS3 CYYR1 GPR37L1 KCNMA1 CLINT1 ZSCAN31 COL23A1 GPR139 ATP5MC3 ZNF471 TTLL5 TMEM94 EVX1 FUT9 ST8SIA3 ANKRD30BL MMUT SLC44A3 NOX4 KBTBD12 CAMKK2 CYB5A CDK6 CSF3R GAS7 EXTL3 DYNAP KLHL38 LFNG ACSF2 SULF1 SLC35F4 LY86 SIL1 OAS3 OTULINL MAS1 PKHD1L1 TMEM130 NAALADL2 KIRREL1 C16orf78 SVOPL LIG4 ADPRH RNF207 RGS22 PXDN RRP15 ITPA LRFN5 KIRREL3 SMARCA2 FGF14 TMEM255B SPINK14 GPR137B FHOD3 SCAF11 GLRX3 MINAR1 RTL3 NOCT SERPINB8 RMI1 ZNF300 RELN MECOM HLA-A IPCEF1 TMEM200C DDX3Y SLC8A3 INPP5B ELF3 HERC6 SP100 XYLT1 UBE2I IFNG MYO10 GZMB S100A7 MARCHF6 DEPDC1 PBX3 SYT12 PLEKHG5 DDX20 POU2F1 TNFRSF11A INHBB MYO18B SPSB1 PCNX2 ACTL7B EFNA5 LGALS8 HS3ST1 ACCS MALL NKAIN2 NEDD1 GNAQ CCDC91 NEURL1B ARHGEF5 HOXB7 NEUROD4 KRT2 IGSF21 SPATS1 UTRN ARPP21 ID2 FYB1 ATP8A2 VAX1 ST8SIA5 NID2 MTNR1B ECE1 GREB1L PRIMA1 MAB21L3 MOB1A BARX1 MISP MRO ZBED1 BMPER PARD3 RPL38 SYCE2 NALF2 FCN2 MYO1B HORMAD2 ZBTB43 VDAC3 INSIG2 KTN1 ERRFI1 FOXC1 BUD31 CDK17 LSAMP LHX6 BRINP3 MEGF11 ZNF93 HECW1 THSD7A STEAP2 FXYD3 OLFM1 MAP7D2 ADGRL3 MYL7 ARRDC2 KYNU TMEM135 ZNF532 KIF13B MAP1LC3A ACSM2B PDPN NBPF6 PRDM1 THTPA ICE1 PCSK2 TBX18 C1QL3 TLE2 IL20RB C7orf33 CASZ1 PARP8 DPP6 PTCHD4 PCP4 RASA3 FAM174A TUBB4A ADGRD1 ADAMTSL4 PCDH18 PCDHB11 NBAS CDKN3 SH2D4B CAAP1 POU2F2 TNS3 KCNIP3 IRF7 PGK2 C1QA WAPL ZSCAN5A ILDR1 NF2 STAT5B CYBRD1 NUDT10 EHF SIX3 ZNF423 MAP3K19 SLA2 TPRG1 INSC CHST1 STYK1 HTR3C TMEM163 FBXO40 SCFD1 NKX6-2 ANGPTL2 AP2A1 GALNT2 OTOF PLXNA4 KLHL1 TDRD3 SREBF1 TMPRSS5 TTLL10 C20orf203 TRIM69 ADARB2 PREP TES GALNT3 CHST8 PROM1 OR1F1 SP140L RALGAPA2 TMEM132E EMC2 DAPK1 NTNG2 KASH5 ALDH1A1 COL2A1 SYNE3 ACSL3 CAPN2 PLG BTBD19 TPO IBTK ARAP2 REEP5 FAS ARL17A NRXN1 KRTAP12-2 CDC42SE2 LRRC34 EN2 EFHD2 TENT5B KLRG2 PGCKA1 KCNH5 DDR1 TYW5 FAT3 MCC TRIB1 POLI TM4SF18 ASIC4 ZNF132 PARP9 BAMBI NUFIP1 GPR108 SMR3B NLGN3 LIPK PCDH15 MYBL2 SLC30A8 TUSC1 DYNLRB2 GHITM ZNF665 NELL1 SUGP2 KCNQ2 RPS6KA3 MUC7 PCDH20 PAX5 ELAVL2 SVEP1 USP17L10 LAMA4 CEP112 ARHGAP24 SEMA6A PRKAA2 C12orf42 LANCL3 SLC35G2 ZNF354C CEP68 GLYATL1 TMEM176B GOLGA5 METTL4 RBM27 TENM2 TSPAN18 MSN TACC2 LRRN1 MAN1A1 SNTB1 CXCR4 AUTS2 DCK PLAGL1 RGS17 CACNA2D4 TP53BP2 ROBO1 ROCK1 RANBP2 PALLD SLC16A14 PHGDH SLC14A1 MCF2L IGFBP5 PPARGC1A TM4SF1 TRAPPC9 KCNK16 MRGPRE WLS BDKRB1 RNF223 PDE4B TMEM230 CASP3 PHIP BTG3 SLC12A8 MASP1 UNC5D FERD3L FOXB1 CSNK1G3 UNC93A FRG1 HSPA9 RPH3A FGGY HASPIN TIMM8A SMAD7 GNG4 MADCAM1 IL17D CBLB FEZF1 TGM6 DAOA NTRK1 RET KCNA1 TSPAN11 FSCB UQCRFS1 TPBG KIAA1217 NR4A2 HNF4G ZFR SLITRK1 TSPAN8 RASEF MPDZ KLF4 C12orf75 IL22RA1 TRIM58 CACNA1B LHX2 ALDH1A3 CPLX2 CEP126 HINT1 SNTG1 SEMA3D TNFSF9 SMIM12 CHSY3 FBXL7 RTP5 DDX18 NHLH1 RFTN1 SORBS2 NOL11 CDH5 FOXP2 FXYD6 ABCC1 BMP8A MCHR2 ETFB APRT TPRA1 TEX29 NEFL HIVEP3 WBP2NL SNCA PLET1 TRAPPC11 GCNT2 RTL6 ENGASE FERMT1 PKHD1 TRIM26 RASAL1 OR10AD1 ZFY RHBDL2 FKBP9 CDK5R1 BCL2 PTPRT KCNG1 POU5F1B NOTCH2NLA MBP VGLL3 USP40 MX1 PRMT3 B4GALNT3 GLIPR2 PRXL2C RNF183 QPCT PAPPA COX7B2 NT5DC3 ARHGEF9 MAGEA6 ARID5B NRP2 ACADSB ZNF217 HOXB1 RGS3 LGR4 FCHSD2 CRACR2A SLC44A5 FOXA2 SPTLC3 ZNF831 CCND1 PGM1 PPP1R17 ABR ETS2 NEGR1 SPAG6 CCDC39 NMBR GALNT7 MDM4 GABRG2 HPS1 TIMP3 RNLS SHANK2 DCAF12L1 RAB40C ALDH1B1 MYT1L PRAMEF17 REST CSMD1 CDH7 ATP8B1 OXA1L KHDC1 MTFR2 TET2 FANCF SHB DDC UTY CNTNAP5 KIAA1755 RPL22L1 ALPL CACNA2D1 DDX53 ZNF608 CYRIA CLXN TMEM108 COL1A2 AIFM2 DUSP18 TSPAN9 GCA KLHL14 SNCAIP ZNF84 TAOK3 TENM3 SYT13 MICALL2 POU2AF1 NLRP1 ST6GAL1 CD2AP SYN3 DSG2 ANGPT1 CLEC18C FAM20A CDH18 MRPL13 KRTAP10-10 EFS FTMT FAM8A1 ZEB2 GABRB3 CGAS PPFIA1 ZNF418 TSPYL5 DMRTA1 HSPA1L ITPRIPL2 TMC4 CLEC19A RPL39L CLDN10 EYS GABRG3 SLC36A4 RCAN2 USP2 ST7 TREM1 RASD1 TESC TLE4 ATRIP RASD2 SRGAP2 EFCAB11 KCNA4 FOXE3 MCCC1 KCTD1 ASB1 SKA1 WASF3 PPP1R3A PRRG4 PPIE SOX4 ZNF730 RPRM B3GNT5 TBC1D3 SLC45A4 SMYD3 BEND3 GSTT4 ANXA2 DMXL2 BMP8B MAL2 TEKT5 TLL1 NTHL1 SLN BCL2L14 NTAQ1 FGF12 ZIK1 EYA2 SMIM30 B3GNT8 MMP8 TPH1 DSCAML1 SLC13A3 PCBP3 ZSWIM2 PTGS1 ADAMTS2 ITGB8 TSPAN5 CLTC CDK5RAP2 ST8SIA2 G2E3 TPSD1 EXOC5 SGO1 NGF TGM3 LGALS3 GNGT1 NLGN1 GPM6A PRKCE OR51E2 HLA-B AKAIN1 B3GALT2 SIM2 CCR7 RIN1 FAM163B BTBD3 BMP2 LRP1B PELI2 KIF26B MGST1 SLC35D4 THBS1 CLDN7 PAX7 CELF2 SORCS3 UTP14A LPP PDE4D NOVA1 ZNF12 SLC6A11 RAPGEF4 RAPH1 GHRH FSIP2 HOXC11 CCRL2 JAKMIP2 CDH4 ENOPH1 MGAT5B HOXB9 ZFP36L1 TBX5 TRAF1 OR1C1 IFT70A MAGEB10 CERKL SPTBN4 ZNF804A SACK1B CTBS CLDN4 DDX11 ZNF397 COL22A1 KRTAP10-11 SLC5A8 NTM MARVELD2 KCNT2 ZNRF4 GUCY2C CHFR PCDHA4 SLC38A10 PKN2 PCGF5 PDX1 SAT1 C14orf93 FAT1 DIXDC1 GTF2E2 SDC1 ZNF33B FSTL3 RPSA2 ARX HYDIN FLRT2 CCDC190 RFC3 SEMA3A SPRY3 VASH2 CSNK1A1L MAP7D1 RAPGEF2 CHRM4 SYCP2L LMNTD1 ALDH1A2 PCDH17 ZNF835 SPDYA CACNA1C SLC28A1 TRIM56 ANO4 PLPP2 ARHGAP25 SRM RGL1 RNF212 IDH2 PRIM2 MICB KLRB1 SDR42E1 SYT4 TM9SF4 TESMIN RALYL SLFN13 SIN3A SOX14 COA6 CCDC88A OXNAD1 GLI2 TC2N CHN2 CRISPLD2 ANKRD33B ARSD KITLG NEXMIF CCDC102B DNMBP PARP14 FGF3 CENPC C14orf39 ELMO1 RNF217 PACSIN1 PPP6R3 PCDHGB6 ZC3H12C LRATD1 HDAC4 CRIM1 MME TRIM5 SLC44A2 ACSM6 LYST CRTC1 NDUFS5 POM121L12 MYO18A PTPN14 CRHR1 TMEM45B UVRAG KSR1 RSPO4 GTSF1L FGF19 OR5B3 SLC6A14 COBL ZNF322 PPT1 EMP2 FOXN3 CPZ HEY2 FBLN7 BCL2L13 ZNF536 RBFOX3 MACF1 PHACTR1 MGLL MPPED1 DDX1 DORIP1 EIF1AY SSTR2 EGFR HABP2 CTNND2 KCNJ3 SUPT3H USP28 TIMM21 FSHR AMER2 DNAH5 ZNF236 MANEA ZDHHC21 TRPM5 TAC1 GSDMC ADGRG6 PRRG1 CHD7 PTPRZ1 B3GALT5 ZDHHC22 TBCD SH3GL2 AP4E1 SMIM21 DPF1 YWHAZ FGF13 CMC1 NOL4 MYB STK39 MBIP HOXB3 RABGAP1L STARD13 RASSF6 KCND2 SLC39A11 ZNF808 VAV2 RNF43 CCBE1 CIROZ TMPRSS15 INSM1 ERG BMPR1B F7 USP3 LTBP1 AOPEP SLC6A15 PIRT ATXN7L3B PRKG2 DHRS12 PRRX1 PLK2 RAB37 USP18 KBTBD2 PHAF1 ZFP92 ZSWIM4 KLHL42 LHX3 KCNJ2 NKX2-5 RUNX3 DUSP26 QPRT PCDHA11 LRIG3 GRIA1 EGFLAM ASCC3 CLMP PNPLA4 PLSCR1 FAM3B UBE2QL1 PIK3C3 NAALADL1 ARHGEF33 RSU1 DNAAF5 TAFA5 SAXO6 MEX3D PTPRU RBCK1 FAM47B CASP7 ZNF415 RRAGB ICA1 CEP72 ADAMTSL2 MEX3B CDKAL1 CXCL3 RAB32 DMRT3 PAX9 MTMR8 HPCAL4 NRSN1 BMX GNAL RPRML KLF5 IPMK GALR1 LCP2 CA10 BICD1 TRIM2 CA8 NDN SRGAP3 DEUP1 JADE1 PRAG1 VPS26C C1QTNF1 LDAH PDE6A POU2F3 FOXG1 CASP4 KRTAP3-1 MYT1 REG3G KLRK1 SPINK6 MYC RPS4Y1 NREP FLNC DIAPH3 ANKRD35 TP53TG3 RPTN NMNAT2 RGS4 EPG5 TMEM63A FAM20C SLC22A16 BCL11B LRRC4C ERP27 MGAM2 C12orf56 STC1 LOC391322 RIPK2 ZBTB38 CHRM3 FOXE1 TTL CNTNAP2 MAGEA3 RBP2 FAM110A C8orf89 ALX4 GGACT OLIG2 ARHGEF16 NDUFC2 SOX17 GATA3 FAM241A CLEC2L JRKL PEX2 CLBA1 KRTAP10-8 PLEKHG4B STXBP6 HES2 PPP1R1C SALL3 PRKD1 ST3GAL6 RBPMS HMGN3 TMEM61 ADCYAP1 RASGRP1 CCDC68 CBLN2 IRAG2 SINHCAF OXCT2 ZNF90 STMN1 SLC6A5 MVB12B SLC6A19 MAPK4 KCNG2 ST3GAL1 COMMD5 SHISA9 OR14A16 ZSCAN30 MCF2L2 CBFA2T2 IRX1 TMEM250 IFT22 RAB3C MACROH2A2 SAMD5 RFX2 NCALD DMRT2 TMCO4 CLEC11A POF1B LRRTM3 SATB1 MYZAP AGPAT4 SMARCAL1 LHX5 ZNF347 HPSE2 GLUD2 SETBP1 SLC24A3 BCAT1 IVNS1ABP CWC27 TSN CAMK2A AMD1 ANO2 LTA4H SOX9 ALLC ACO1 PPP1R21 VSTM5 IMPG1 NAV1 BRINP1 CCSER1 L3MBTL4 EPHA3 MMD RMDN2 PLEKHG1 SZT2 GJB1 CEACAM6 MCMDC2 HNRNPD ESRRG ZFAT CLIC6 SYT3 STAC3 NXPH1 GSG1L MN1 OPCML PCDHB5 VTCN1 PCDH10 ERO1B MYL12B DGKI IGF1R HHAT ZNF676 MAD2L2 CXCL17 RBBP8NL ZNF671 KATNIP PDCD6IP MAGEH1 NALF1 HAO1 SYT16 B4GALNT4 MAP3K13 CYP3A43 SPIDR CLCNKB KCNQ3 MYH14 ST14 CELF4 HUWE1 TCERG1L KLK11 LRRK1 CYSLTR2 PCTP MYO9B MORF4L1 TTC7B ANXA2R GABBR2 DCHS2 MS4A15 PTPN18 ANXA1 SMPD3 LDLRAD3 TEX26 ITGA1 CLEC4A IRF2 CAP2 MYO5B NID1 SMIM22 SCRT2 EPHA7 PABPC4 DLG4 SP3 KRT7 IP6K2 UNC79 FRAS1 OCA2 LHCGR SLCO2B1 NPM2 MFGE8 ATP9B RIPOR3 PRR15L RANBP3L ISL1 ASCL2 RGS13 CCDC33 KLF7 KCNH3 IL15RA LRCH1 DIAPH2 SASH3 FBLIM1 SLC12A7 ADAMTS3 FCRL5 BOD1L2 ZBTB46 TMC7 ZC4H2 OR8D1 FLT1 EPOP EEF1A2 GRM3 CCDC179 FNDC3A OSBP2 VWF MKRN2 NFATC2 SLITRK5 ASXL3 MCTP2 ZNF706 NCAM2 USP51 ACR ZNF136 PHYHIPL GALNT14 TFDP1 EEA1 CBY2 TRIM21 MMS19 ASB3 CRIP2 PTPRN2 BASP1 SYT10 TECTA SQOR PADI6 SLC22A15 C3orf22 KLF16 THSD7B NOX5 IRS2 PSAT1 KAT2B TENM4 ERVV-2 HUNK RPTOR CAPN13 NLGN4Y HNRNPC CEACAM3 NT5C1A SALL1 C11orf87 TNFSF18 ETS1 DNAJC10 BFSP1 CYTL1 RGS21 MYH9 ITPRID1 SFMBT2 NWD1 EXOC4 ELF1 DLC1 SEC22B RGL3 KHDRBS2 OPRD1 DCSTAMP GABARAPL1 H6PD MUC6 AP1M2 MTMR7 KRABD4 PCED1B SPINK7 DBH NHLH2 TTC39C SELENOP CDC50B PSD3 GLIS3 SYT1 DEFB109B ZFP37 SDC2 MAGEF1 SCG5 TBL1XR1 PDE10A ZBTB20 RBM47 SNX19 PLA2G4A XKR9 UXS1 SCRN3 MTCL1 CDH2 ZDHHC15 CADM1 TNK1 MGP KCNH7 GPRC5C ATP4B SMAD2 ADA2 ARL4C FGF20 ZNF341 CDC42EP3 TNFSF8 CACNA1A FBLN1 ANKLE2 DLG2 PRMT8 DTNA DOP1B RFX1 NSMCE2 ADCK1 KDF1 PREX1 ENTREP2 STK32A LONRF2 CDH12 NCKAP5 HEPACAM2 SLC25A42 HMSD MYCN AHRR ACSS3 SCOC TMEM65 BMERB1 ERAP2 CEP104 MYCL KLK3 DTX1 LRRC8D HSPA2 KCNK10 RCAN1 GLCE GFI1 TRIT1 KCNMB1 C1orf216 LRATD2 GFOD1 SORCS1 DMP1 PARP12 FAM135B TMPRSS13 IDO2 GOLGA7 ZNF91 NOTCH2 CRYBG1 DPP10 YAP1 QTGAL KIF2C ZNF565 ATRNL1 B3GLCT UNKL B3GALT1 RREB1 MET PABIR1 PLPPR4 CCDC80 SHANK1 MATK SNX13 TMEM179 MTX3 XIRP1 LAMA2 POU5F2 SLFN11 SLC52A3 SGPP2 KCTD3 IFNGR1 ZNF814 PALMD DAZ2 AASDHPPT GPRIN2 STK32C CLIC4 BLK XKR7 GRIN2B FGF9 S100A11 KRTAP12-1 TMEM158 UQCC4 TMC1 ZNF74 FOXJ2 SLC2A5 NRXN3 CCDC60 GSTP1 PTMA CFLAR USP12 DRD5 SHROOM2 ESPN PRKAG2 SLC35F3 PARK7 TJP2 ZIM2 ZNF257 GXYLT1 XDH SPATA19 C2CD4D PLOD2 TMEM272 ADAMTSL1 KLF2 NUB1 SOX2 CRACDL LOXHD1 NNAT NFATC1 SUCNR1 SHOX2 EPB41L3 PDGFD CADPS SHROOM3 UGP2 C6orf118 SNTG2 RAB3B NUAK1 MACC1 SEC16B ERI3 CPA5 NYAP2 LGI4 SCAND3 NRG3 RBFOX1 RBFOX2 ZNF716 MSX2 TPCN2 LTO1 DNAJC15 CPA2 NIBAN1 EBNA1BP2 PYROXD1 SLCO5A1 SEC11C MGMT KIF12 MAP10 PNMA2 TTC9 H2BC11 CNPY1 CCHCR1 STMN2 THNSL2 GJB5 PJA1 KANK1 SIX2 NBPF4 TMPRSS11A MRAP2 COLGALT1 GMPR
Column: mmc6.xlsx-Supplementary_table-Unnamed_15

Genes (24): RABEPK HSPA2 DLX1 ZFP36L2 GPX2 CDK5R1 NEUROD1 CDKN2C ZIC2 DLX6 SIX1 TFF3 DLX2 BTG2 ISL1 HOXD8 NR2F1 DLX5 PPP1R15A ACTG1 NKX2-1 ZIC5 FOXA2 FOXA1
Column: mmc7.xlsx-Genes_negative_correlation_body-Unnamed_0
Caption: a signature of genes covered by super-enhancers, such as NEUROD1, FOXA1/2 and NKX2-1 (see **Table S6**)  Table S6. List of potential super-enhancer covered genes, related to Figure 4Correlation of gene body methylation, promoter methylation, and CNV used to predict potential super-enhancer covered genes

Paper: PMC9619308 (part 2 of 2)
